Paper: PMC11087326
Gene lists read by software from the paper's tables and supplementary files (Rummagene). Names were converted to human gene symbols, whatever the organism studied; row order is not kept.

Column: 12033_2023_Article_1030.nxml-Table_1-Target
Genes (8): C5, CCL2, HAMP, NUCLEOLIN, PTK7, TFPI, VEGFA, VWF
